Paper: PMC13751301
Gene lists read by software from the paper's tables and supplementary files (Rummagene). Names were converted to human gene symbols, whatever the organism studied; row order is not kept.

Column: 41556_2026_2087_MOESM3_ESM.xlsx-Suppl_Fig_4f-Unnamed_1
Genes (6): TGFBR1, SMAD4, WNT5A, SFN, DSG3, EGFR

Column: 41556_2026_2087_MOESM3_ESM.xlsx-Suppl_Fig_4g-Unnamed_1
Genes (8): KRT4, KRT13, KRT14, KRT72, KRT10, KRT5, KRT2, KRT1
